Gene lists read by software from the paper's tables and supplementary files (Rummagene). Names were converted to human gene symbols, whatever the organism studied; row order is not kept.

Genes (87): DMWD, CRADD, MEF2D, TMEM116, ACAD10, PRKRA, TIAL1, GMDS, ILF2, RPRML, FIGNL1, NOS1AP, GCAT, HLA-F, RSPH6A, HOXB4, LTB, MYH6, CCDC141, RPH3A, PRRC2A, MLF1, ERP29, ATXN2, NPR1, HOXB3, ALDH2, CHTOP, TRAFD1, STRN, ZMAT5, HOXB5, PAPPA, SNRPD2, S100A14, S100A16, AIF1, FKBP7, MYOZ1, SHOX2, RPL6, PPP6R3, NKX2-5, RSRC1, DDC, HOXB6, MYL4, WNT5A, NOL12, CEP85L, SYNPO2L, FBXO46, SMG6, NCR3, SH2B3, MICU2, HECTD4, TTN, H1-0, HEATR5B, ACTN2, SNAPIN, NAA25, SRR, CRIM1, MAPKAPK5, WNT3, HAS2, PJVK, BRAP, S100A13, TBX5, DMPK, GOSR2, GALR3, S100A1, CAV1, UQCR10, LRRIQ1, PLN, SIX5, PLEKHA3, PHETA1, PTPN11, CCDC91, SLC35F1, TRIOBP
Column: 41467_2024_53594_MOESM4_ESM.xlsx-Supplementary_Data_11-Unnamed_1

Genes (6): TTN, GCAT, SH2B3, BAG3, MYH6, CEP89
Column: 41467_2024_53594_MOESM4_ESM.xlsx-Supplementary_Data_12-Unnamed_7; 41467_2024_53594_MOESM4_ESM.xlsx-Supplementary_Data_12-Unnamed_8; 41467_2024_53594_MOESM4_ESM.xlsx-Supplementary_Data_12-Unnamed_22

Genes (19): S100A16, SNAPIN, FCGR2B, TUBB, MEIOSIN, CHTOP, NOS3, FAAP24, S100A13, OLFML2B, SYMPK, ATG9B, VEGFB, ACTN2, SIX5, GCAT, FBN2, CEP85L, S100A1
Column: 41467_2024_53594_MOESM4_ESM.xlsx-Supplementary_Data_13-Unnamed_18

Genes (32): GCAT, GOSR2, MAST2, CAV2, GJA5, IQCH, FKBP7, ACAD10, MYOZ1, PTPN11, NAA25, GPC6, HECTD4, TNFRSF11B, SNAPIN, FAAP24, PKDCC, ZFP57, TARS2, WNT3, PIK3R3, MAPKAPK5, CSAD, DPF3, CAV1, PLN, MRPS21, CEP85L, TMEM116, ACTN2, MICU2, PDLIM3
Column: 41467_2024_53594_MOESM4_ESM.xlsx-Supplementary_Data_14-Unnamed_3

Genes (22): ACTN2, CCDC91, NKX2-5, CPED1, SHOX2, WNT3, TBX21, CCDC141, TTN, EPHB2, H1-0, GMDS, KCNH2, NOS3, WNT9B, FAAP24, SLC35F1, SETBP1, RSRC1, CEP85L, CAV2, RPH3A
Column: 41467_2024_53594_MOESM4_ESM.xlsx-Supplementary_Data_15-Unnamed_1

Genes (39): GMDS, SLC35F1, ACTN2, FBN2, BAG3, PALLD, CHTOP, ANGPT1, SETBP1, FERD3L, EN1, C7orf25, CDC27, TBX18, ATXN2, NOS1AP, CCDC91, FAAP24, WNT16, H1-0, TTN, RSRC1, GOSR2, RAB44, SIM2, CDKN1A, NKX2-5, RSPH6A, VEGFA, HLA-DRB5, CAV1, EPHB2, DDC, PRDM6, NOS3, STRN, MYH6, TIAL1, VEGFB
Column: 41467_2024_53594_MOESM4_ESM.xlsx-Supplementary_Data_18-Unnamed_1; 41467_2024_53594_MOESM4_ESM.xlsx-Supplementary_Data_23-Unnamed_1

Genes (23): SETBP1, NOS3, SLC35F1, RSRC1, PALLD, FIGNL1, CDC27, WNT16, SLC27A6, CAV1, STRN, CHTOP, VEGFB, GCAT, TTN, MYH6, GMDS, BAG3, ATXN2, CDKN1A, ACTN2, RSPH6A, VEGFA
Column: 41467_2024_53594_MOESM4_ESM.xlsx-ST15_-_Phenoscanner_SNPs-Unnamed_17

Genes (29): MYH6, BAG3, WNT16, SLC35F1, VEGFB, SLC27A6, FAAP24, GMDS, TRMT11, TTN, ATXN2, RSPH6A, TBC1D22B, VEGFA, CDC27, SETBP1, GCAT, NOS3, NOS1AP, GJA5, FIGNL1, CDKN1A, CAV1, STRN, ACTN2, RSRC1, CHTOP, PALLD, NSG2
Column: 41467_2024_53594_MOESM4_ESM.xlsx-ST15_-_Phenoscanner_SNPs-Unnamed_18

Genes (17): SLC35F1, WNT16, STRN, CEP85L, MYH6, CAV1, TRIOBP, FAM3C, RSRC1, SH2B3, NOS3, BAG3, VEGFB, SLC27A6, CDKN1A, GOSR2, ATXN2
Column: 41467_2024_53594_MOESM4_ESM.xlsx-Supplementary_Data_21-Unnamed_12

Paper: PMC11564811
